Paper: PMC12363384 (part 8 of 22)
Gene lists read by software from the paper's tables and supplementary files (Rummagene). Names were converted to human gene symbols, whatever the organism studied; row order is not kept.

Column: FSB2-39-e70951-s005.xlsx-DS4_11-Unnamed_2
Genes (794): AAMDC, ABCD3, ABCF1, ABHD14B, ACAA1, ACAA2, ACADM, ACAT1, ACAT2, ACO1, ACO2, ACOT8, ACOX1, ACP1, ACSF2, ACSL3, ACSL6, ACTA2, ACTN1, ACTN4, ADAMTS4, ADD3, ADSL, AEBP1, AGAP1, AHCY, AHSA1, AK2, AKAP8L, AKR1B1, AKR7A2, ALAD, ALDH18A1, ALDH1A1, ALDH1A3, ALDOA, ALDOC, ALPL, ANKRD17, ANP32E, ANXA11, ANXA5, ANXA6, AP1G1, AP1M1, AP1M2, AP2A1, AP2B1, APEH, API5, APIP, APOO, ARF4, ARFGAP3, ARHGAP1, ARHGDIA, ARID1A, ARL6IP1, ARPC1A, ARPC1B, ARPC2, ARPC4, ARPC5, ARPC5L, ASAH1, ASB18, ASL, ASPN, ASRGL1, ATP1A1, ATP1B3, ATP5F1B, ATP5MF, ATR, BANF1, BCAM, BCAP31, BLMH, BORCS6, BSG, BUB3, C1QBP, C2, CAB39, CACYBP, CALML5, CALU, CAP1, CAPG, CAPS, CAPZA1, CAT, CAVIN1, CAVIN2, CBFB, CBX1, CBX3, CBX5, CCDC6, CCT2, CCT4, CCT5, CCT6A, CCT7, CCT8, CD47, CD9, CDC42, CDC5L, CDH1, CDH11, CDH19, CFAP43, CFL1, CFL2, CGN, CHMP4B, CKB, CLIC1, CLIC4, CLTA, CLTC, CMBL, CNDP2, CNN3, CNOT1, CNOT12, CNP, COL4A1, COMT, COPB2, COPS2, COPS5, COPS6, CORO1B, CORO1C, COTL1, CPSF6, CRABP1, CRELD2, CRKL, CRTC1, CRYBG1, CS, CSDE1, CSRP2, CSTF1, CSTF3, CTBP1, CTNNA1, CTR9, CTSB, CTSD, CTSH, CTSS, CTSZ, CTTN, CUL4B, CXADR, CYB5R3, CYC1, CYFIP1, CZIB, DAB2, DAG1, DAP, DARS1, DAZAP1, DBI, DBNL, DBT, DCXR, DDB1, DDI2, DDX19B, DDX41, DDX42, DENR, DHRS11, DIAPH1, DLAT, DLD, DLST, DMD, DNAJA1, DNAJA2, DNAJB1, DNAJB2, DNM1L, DNPEP, DOCK9, DPP7, DPY30, DPYSL2, DPYSL3, DR1, DSC2, DSG1, DSG2, DSP, DUSP28, DUT, DYNC1I2, DYNLL2, ECH1, EDF1, EEA1, EEF1B2, EEF1D, EEF1G, EEF2, EGFLAM, EIF2A, EIF2B5, EIF2S3, EIF4A1, EIF4B, EIF4E, EIF4H, EIF5A, EIF5B, ELAVL1, ELOB, EMD, EMILIN2, ENAH, ENO1, ENPP6, ENSA, EPB41L1, EPCAM, EPHX1, EPS8, ERH, ERP29, ESYT1, ETF1, EWSR1, EXOG, F11R, FADS2, FAM114A1, FAM151B, FASN, FAT1, FAU, FBLN2, FCSK, FDPS, FER, FH, FKBP11, FKBP4, FLII, FLNB, FMR1, FN1, FN3KRP, FNBP1, FOLR1, FSCN1, FTH1, FTL, FUBP1, FUCA1, FUCA2, FUS, G6PD, GAA, GALM, GCLM, GDI2, GFER, GIPC2, GLB1, GLUD1, GLUL, GMDS, GMFB, GMFG, GMPPB, GMPR2, GMPS, GNAI2, GNAI3, GNB1, GNG10, GNG11, GNG2, GNPDA2, GNS, GOLGB1, GOT2, GPAA1, GPD1L, GPI, GPX3, GPX7, GRN, GSPT1, GTF2F2, GUSB, H1-3, H1-4, H2BC21, HDGFL3, HDHD2, HDLBP, HEBP1, HGS, HMGA1, HMGCS1, HMOX2, HNRNPA1, HNRNPA2B1, HNRNPA3, HNRNPC, HNRNPD, HNRNPM, HNRNPU, HPRT1, HSD17B1, HSPA4, HSPA6, HSPD1, HSPE1, HTRA1, HUWE1, HYI, IDE, IK, ILF2, ILF3, IMPDH2, ING5, IPO4, IPO7, IRGQ, ISOC1, IST1, ITGB4, JPT2, JUP, KARS1, KNG1, KPNA2, KPNB1, KRT18, KRT19, KRT36, KRT85, LAMC1, LAMP1, LAMP2, LAMTOR4, LAMTOR5, LANCL1, LASP1, LDHA, LDHB, LGALS1, LGALS3, LIN7C, LLGL1, LMAN1, LMAN2, LMNA, LMNB1, LMO7, LRP2, LRRC59, LRRFIP1, LSM3, LSM6, LSM7, LSM8, LUZP1, LY6G6C, LYPLA2, LZTFL1, MANBA, MAPK9, MAPRE1, MAT2A, MBOAT2, MCM2, MDH2, ME2, MFF, MIA3, MID1, MIF, MME, MOB1A, MOV10, MSH6, MSN, MTAP, MTPN, MTREX, MUC13, MYDGF, MYH9, MYL6, MYO1B, MYOC, NAA15, NAE1, NAGA, NAMPT, NANS, NAP1L1, NASP, NDRG2, NDUFA2, NDUFA8, NDUFB4, NECTIN3, NF2, NFKB1, NIBAN1, NID2, NME2, NMRAL1, NONO, NOTCH3, NPC2, NPEPPS, NPLOC4, NPM1, NQO2, NRAS, NSFL1C, NT5C2, NUCB2, NUCKS1, NUDT9, NUP214, NUTF2, OLFML3, OSTF1, OTUB1, OXSR1, P4HB, PA2G4, PABPC4, PAIP1, PAK2, PALLD, PARK7, PARP1, PBDC1, PCBD1, PCBP2, PCNA, PCYT1A, PDAP1, PDCD5, PDCD6, PDCD6IP, PDCL3, PDHA1, PDIA4, PDIA6, PDLIM5, PEBP4, PENK, PFAS, PFDN2, PFKL, PFKP, PFN1, PFN2, PGAM1, PGLS, PGM2, PGM3, PGP, PGRMC2, PHF5A, PHGDH, PINLYP, PKD2L2, PKM, PLBD2, PLVAP, PNPO, PPIB, PPIE, PPM1A, PPP1CA, PPP2R1A, PPP6C, PPT1, PRDX1, PRDX5, PRKAR2A, PRKCSH, PRKG1, PRODH, PRPF4, PRPF40A, PRPS1, PRPSAP1, PRRC1, PSAP, PSMA1, PSMA2, PSMA4, PSMA5, PSMA6, PSMA7, PSMB1, PSMB10, PSMB2, PSMB3, PSMB4, PSMB5, PSMB6, PSMB7, PSMB8, PSMC2, PSMC3, PSMC4, PSMC6, PSMD1, PSMD10, PSMD11, PSMD12, PSMD13, PSMD14, PSMD4, PSMD6, PSMG2, PSPH, PTGES3, PTMA, PTPRF, PTPRU, PTRHD1, PUDP, PYGB, QDPR, QPRT, RAB10, RAB11B, RAB14, RAB18, RAB25, RAB2A, RAB3GAP2, RAB5B, RAB6A, RAD23A, RAD23B, RAI14, RALY, RANBP3, RANGAP1, RAP1B, RAP1GDS1, RBBP4, RBBP7, RBM47, RBM8A, RBX1, RDX, REEP5, REPS1, REXO2, RFTN1, RHOG, RIDA, ROCK2, RPE, RPL10A, RPL11, RPL12, RPL13, RPL13A, RPL15, RPL17, RPL18A, RPL19, RPL21, RPL23, RPL24, RPL26, RPL27, RPL28, RPL29, RPL3, RPL30, RPL32, RPL37A, RPL38, RPL4, RPL6, RPL7, RPL7A, RPL8, RPLP0, RPLP2, RPN2, RPRD1B, RPS10, RPS11, RPS13, RPS14, RPS15, RPS15A, RPS16, RPS18, RPS19, RPS20, RPS21, RPS25, RPS26, RPS27, RPS27A, RPS3, RPS3A, RPS4X, RPS5, RPS6, RPS7, RPS9, RRBP1, RRM1, RTN3, RTN4, RUVBL2, S100A14, S100A16, SAA4, SAP18, SAPCD2, SARNP, SCIN, SDC4, SDHA, SEC23B, SEC61A1, SEC61B, SEC62, SELENBP1, SEMA5A, SEPTIN11, SEPTIN7, SERBP1, SERPINB1, SERPINB5, SERPINB6, SET, SF3A1, SF3A3, SF3B3, SFN, SFPQ, SH3BGRL3, SIAE, SIRPA, SMARCA5, SMARCE1, SMPDL3A, SMPDL3B, SMYD5, SND1, SNRPA, SNRPB, SNRPB2, SNRPD1, SNRPF, SNRPG, SNX1, SNX12, SNX3, SOAT1, SOD3, SORBS1, SORD, SQOR, SRI, SRM, SRP9, SRSF11, SRSF4, SRSF5, SRSF6, SSB, ST13, STMN1, STOM, STRAP, STUB1, SUMO3, SUN2, SUPT16H, SUPT5H, SVIL, SYCE2, SYNM, TALDO1, TBC1D17, TBC1D20, TCEA1, TCOF1, TF, TFG, TFRC, TGM1, TGM2, TIAL1, TIMM13, TIMP1, TIMP2, TJP2, TKFC, TLE1, TMED7, TMEM123, TMEM68, TMSB10, TNS2, TNXB, TOMM20, TOP1, TP53BP1, TPI1, TPM3, TPM4, TPMT, TPP1, TPT1, TRIP10, TSG101, TSLIG3B, TTC19, TTLL12, TUBB, TUBB4B, TUFM, TWF2, TXN, TXNDC12, TXNDC5, U2AF2, UAP1, UBA6, UBAC2, UBE2F, UBE2L3, UBE2N, UBE2R2, UBE2Z, UCHL3, UFD1, UFM1, UNC119B, UPF1, UQCR10, UQCRB, UQCRC1, UQCRC2, UQCRFS1, UQCRH, UROD, USP21, USP7, VAPB, VAT1, VDAC1, VDAC2, VIM, VIRMA, VPS25, VPS26A, VPS29, VTA1, WBP2, WDR1, WDR5, WFDC2, XDH, YKT6, YTHDF3, YWHAB, YWHAE, YWHAG, YWHAH, YWHAZ, ZC3HAV1, ZNF207, ZNF638

Column: FSB2-39-e70951-s005.xlsx-DS4_12-Unnamed_1
Genes (938): AAMDC, ABCD3, ABCF1, ABHD14B, ACAA1, ACAA2, ACADM, ACAT1, ACAT2, ACO1, ACO2, ACOT8, ACOX1, ACP1, ACSF2, ACSL3, ACSL6, ACTA2, ACTG1, ACTN1, ACTN4, ACTR2, ACYP1, ADAMTS4, ADD3, ADSL, AEBP1, AGAP1, AGO2, AHCY, AHSA1, AIMP1, AIMP2, AK2, AKAP8L, AKR1B1, AKR7A2, ALAD, ALDH18A1, ALDH1A1, ALDH1A3, ALDOA, ALDOC, ALPL, ALYREF, ANKRD17, ANP32E, ANXA1, ANXA11, ANXA2, ANXA5, ANXA6, AOX1, AP1G1, AP1M1, AP1M2, AP2A1, AP2B1, APEH, APEX1, API5, APIP, APOO, ARCN1, ARF4, ARFGAP3, ARHGAP1, ARHGDIA, ARID1A, ARL6IP1, ARPC1A, ARPC1B, ARPC2, ARPC4, ARPC5, ARPC5L, ASAH1, ASB18, ASL, ASPN, ASRGL1, ATIC, ATP1A1, ATP1B3, ATP5F1A, ATP5F1B, ATP5F1D, ATP5IF1, ATP5ME, ATP5MF, ATP5MK, ATP5PD, ATP6V1B2, ATP6V1G1, ATR, B4GAT1, BANF1, BASP1, BCAM, BCAP31, BLMH, BORCS6, BSG, BUB3, C1QBP, C2, CAB39, CACYBP, CALML5, CALR, CALU, CANX, CAP1, CAPG, CAPS, CAPZA1, CAT, CAVIN1, CAVIN2, CBFB, CBX1, CBX3, CBX5, CCDC6, CCT2, CCT4, CCT5, CCT6A, CCT7, CCT8, CD163, CD47, CD9, CDC42, CDC5L, CDH1, CDH11, CDH19, CFAP43, CFL1, CFL2, CGN, CHCHD3, CHMP4B, CKB, CLIC1, CLIC4, CLTA, CLTC, CMBL, CNBP, CNDP2, CNN3, CNOT1, CNOT12, CNP, COL4A1, COMT, COPB2, COPS2, COPS3, COPS5, COPS6, COPZ1, CORO1B, CORO1C, COTL1, CPSF6, CRABP1, CRELD2, CRKL, CRTC1, CRYBG1, CS, CSDE1, CSE1L, CSNK2B, CSRP2, CSTF1, CSTF3, CTBP1, CTNNA1, CTR9, CTSA, CTSB, CTSD, CTSH, CTSL, CTSS, CTSZ, CTTN, CUL4B, CXADR, CYB5A, CYB5R3, CYC1, CYFIP1, CZIB, DAB2, DAG1, DAP, DARS1, DAZAP1, DBI, DBNL, DBT, DCXR, DDB1, DDI2, DDX19B, DDX41, DDX42, DENR, DHRS11, DIAPH1, DLAT, DLD, DLST, DMD, DNAJA1, DNAJA2, DNAJB1, DNAJB2, DNASE2, DNM1L, DNPEP, DOCK9, DPP4, DPP7, DPY30, DPYSL2, DPYSL3, DR1, DSC2, DSG1, DSG2, DSP, DTD1, DUSP28, DUT, DYNC1I2, DYNLL1, DYNLL2, ECH1, EDF1, EEA1, EEF1A1, EEF1B2, EEF1D, EEF1G, EEF2, EGFLAM, EIF1, EIF2A, EIF2B5, EIF2S1, EIF2S3, EIF3B, EIF3E, EIF3F, EIF3H, EIF3J, EIF3K, EIF3L, EIF4A1, EIF4A3, EIF4B, EIF4E, EIF4H, EIF5A, EIF5B, ELAVL1, ELOB, ELOC, EMD, EMILIN2, ENAH, ENO1, ENPP6, ENSA, EPB41L1, EPCAM, EPHX1, EPS8, ERH, ERP27, ERP29, ERP44, ESYT1, ETF1, EWSR1, EXOG, EZR, F11R, FADS2, FAF2, FAM114A1, FAM120A, FAM151B, FAM3C, FASN, FAT1, FAU, FBLN2, FBXO3, FCSK, FDPS, FER, FH, FKBP11, FKBP4, FLII, FLNB, FMR1, FN1, FN3KRP, FNBP1, FOLR1, FSCN1, FTH1, FTL, FUBP1, FUCA1, FUCA2, FUNDC2, FUS, G3BP1, G6PD, GAA, GABARAPL2, GALM, GAPDH, GATD1, GBA1, GCLM, GDI2, GFER, GIPC2, GLB1, GLRX, GLRX3, GLUD1, GLUL, GMDS, GMFB, GMFG, GMPPB, GMPR2, GMPS, GNAI2, GNAI3, GNB1, GNG10, GNG11, GNG2, GNPDA2, GNS, GOLGB1, GOT2, GPAA1, GPD1L, GPI, GPX3, GPX7, GRN, GSPT1, GTF2F2, GUSB, H1-3, H1-4, H2AZ2, H2BC21, HDGFL3, HDHD2, HDLBP, HEBP1, HGS, HMGA1, HMGB1, HMGB2, HMGCS1, HMGN1, HMOX2, HNRNPA1, HNRNPA2B1, HNRNPA3, HNRNPC, HNRNPD, HNRNPK, HNRNPM, HNRNPU, HPRT1, HSD17B1, HSP90AA1, HSP90AB1, HSP90B1, HSPA1B, HSPA4, HSPA5, HSPA6, HSPA8, HSPD1, HSPE1, HTRA1, HUWE1, HYI, IDE, IDH1, IK, ILF2, ILF3, IMPDH2, ING5, IPO4, IPO7, IRGQ, ISOC1, IST1, ITGB4, JPT2, JUP, KANK2, KARS1, KNG1, KPLCE, KPNA2, KPNB1, KRT18, KRT19, KRT36, KRT85, LAMC1, LAMP1, LAMP2, LAMTOR4, LAMTOR5, LANCL1, LASP1, LDHA, LDHB, LGALS1, LGALS3, LGMN, LIN7C, LLGL1, LMAN1, LMAN2, LMNA, LMNB1, LMO7, LRP2, LRRC59, LRRFIP1, LSM3, LSM6, LSM7, LSM8, LUZP1, LY6G6C, LYPLA2, LZTFL1, MAN2B1, MANBA, MAPDA, MAPK9, MAPRE1, MARCKS, MAT2A, MBOAT2, MCM2, MDH2, ME2, MFF, MIA3, MID1, MIF, MIX23, MME, MOB1A, MOV10, MSH6, MSN, MT-CO2, MTAP, MTPN, MTREX, MUC13, MYDGF, MYH9, MYL6, MYL9, MYO1B, MYOC, NAA15, NAE1, NAGA, NAMPT, NANS, NAP1L1, NASP, NDRG2, NDUFA2, NDUFA8, NDUFB4, NECTIN3, NF2, NFKB1, NHERF1, NIBAN1, NID2, NME2, NMRAL1, NOAZFP, NONO, NOTCH3, NPC2, NPEPPS, NPLOC4, NPM1, NQO2, NRAS, NSFL1C, NT5C2, NUCB2, NUCKS1, NUDT21, NUDT9, NUP214, NUTF2, OLFML3, OSTF1, OTUB1, OXSR1, P4HB, PA2G4, PABPC1, PABPC4, PABPN1, PAFAH1B1, PAIP1, PAK2, PALLD, PARK7, PARP1, PBDC1, PCBD1, PCBP2, PCNA, PCYT1A, PDAP1, PDCD5, PDCD6, PDCD6IP, PDCL3, PDHA1, PDIA3, PDIA4, PDIA6, PDLIM5, PEBP1, PEBP4, PENK, PFAS, PFDN2, PFKL, PFKP, PFN1, PFN2, PGAM1, PGLS, PGM2, PGM3, PGP, PGRMC2, PHF5A, PHGDH, PHPT1, PINLYP, PKD2L2, PKM, PLA2G15, PLBD2, PLOD1, PLVAP, PNPO, PPA1, PPIB, PPID, PPIE, PPM1A, PPP1CA, PPP2R1A, PPP6C, PPT1, PRDX1, PRDX5, PRDX6, PRKAR2A, PRKCSH, PRKG1, PRMT1, PRMT5, PRODH, PRPF4, PRPF40A, PRPS1, PRPSAP1, PRRC1, PRXL2A, PSAP, PSIP1, PSMA1, PSMA2, PSMA4, PSMA5, PSMA6, PSMA7, PSMB1, PSMB10, PSMB2, PSMB3, PSMB4, PSMB5, PSMB6, PSMB7, PSMB8, PSMC2, PSMC3, PSMC4, PSMC5, PSMC6, PSMD1, PSMD10, PSMD11, PSMD12, PSMD13, PSMD14, PSMD2, PSMD4, PSMD6, PSMG2, PSPH, PTGES3, PTMA, PTPRF, PTPRU, PTRHD1, PUDP, PYGB, QARS1, QDPR, QPRT, RAB10, RAB11B, RAB14, RAB18, RAB25, RAB2A, RAB3GAP2, RAB5B, RAB6A, RACK1, RAD23A, RAD23B, RAI14, RALY, RANBP3, RANGAP1, RAP1B, RAP1GDS1, RBBP4, RBBP7, RBM47, RBM8A, RBX1, RDX, REEP5, REPS1, REXO2, RFTN1, RHOA, RHOG, RIDA, RNF114, ROCK2, RPE, RPL10A, RPL11, RPL12, RPL13, RPL13A, RPL15, RPL17, RPL18A, RPL19, RPL21, RPL23, RPL24, RPL26, RPL27, RPL28, RPL29, RPL3, RPL30, RPL32, RPL37A, RPL38, RPL4, RPL6, RPL7, RPL7A, RPL8, RPLP0, RPLP2, RPN2, RPRD1B, RPS10, RPS11, RPS13, RPS14, RPS15, RPS15A, RPS16, RPS18, RPS19, RPS20, RPS21, RPS25, RPS26, RPS27, RPS27A, RPS3, RPS3A, RPS4X, RPS5, RPS6, RPS7, RPS9, RRBP1, RRM1, RTN3, RTN4, RTRAF, RUVBL2, S100A10, S100A14, S100A16, S100G, SAA4, SACM1L, SAP18, SAPCD2, SARNP, SARS1, SCIN, SDC4, SDHA, SEC23B, SEC61A1, SEC61B, SEC62, SELENBP1, SEMA5A, SEPTIN11, SEPTIN2, SEPTIN7, SERBP1, SERPINB1, SERPINB5, SERPINB6, SET, SF3A1, SF3A3, SF3B3, SFN, SFPQ, SFRP1, SH3BGRL3, SIAE, SIRPA, SKP1, SLC25A3, SLC25A6, SMARCA5, SMARCE1, SMPDL3A, SMPDL3B, SMYD5, SND1, SNRPA, SNRPB, SNRPB2, SNRPD1, SNRPF, SNRPG, SNU13, SNX1, SNX12, SNX3, SOAT1, SOD3, SORBS1, SORD, SQOR, SRI, SRM, SRP9, SRSF11, SRSF2, SRSF3, SRSF4, SRSF5, SRSF6, SRSF7, SSB, ST13, ST14, STMN1, STOM, STRAP, STUB1, SUMO2, SUMO3, SUN2, SUPT16H, SUPT5H, SVIL, SYCE2, SYNM, TALDO1, TARS1, TBC1D17, TBC1D20, TCAF2, TCEA1, TCOF1, TCP1, TF, TFG, TFRC, TGFBI, TGM1, TGM2, TIAL1, TIMM13, TIMM8A, TIMP1, TIMP2, TJP2, TKFC, TLE1, TMBIM1, TMED10, TMED7, TMEM123, TMEM68, TMSB10, TNS1, TNS2, TNXB, TOMM20, TOMM70, TOP1, TP53BP1, TPI1, TPM3, TPM4, TPMT, TPP1, TPT1, TRIP10, TSG101, TSLIG3B, TTC19, TTLL12, TUBB, TUBB4B, TUFM, TWF2, TXN, TXNDC12, TXNDC5, U2AF2, UAP1, UBA52, UBA6, UBAC2, UBE2D2, UBE2F, UBE2K, UBE2L3, UBE2M, UBE2N, UBE2R2, UBE2Z, UCHL3, UFD1, UFM1, UNC119B, UPF1, UQCR10, UQCRB, UQCRC1, UQCRC2, UQCRFS1, UQCRH, UROD, USO1, USP21, USP7, VAPB, VAT1, VBP1, VDAC1, VDAC2, VIM, VIRMA, VPS25, VPS26A, VPS29, VTA1, WBP2, WDR1, WDR5, WFDC2, XDH, YBX1, YKT6, YTHDF3, YWHAB, YWHAE, YWHAG, YWHAH, YWHAZ, ZC3HAV1, ZNF207, ZNF326, ZNF638

Column: FSB2-39-e70951-s005.xlsx-DS4_13-Unnamed_2
Genes (2091): A1BG, A2M, AAK1, AAMDC, AAMP, AARS1, AARSD1, ABAT, ABCE1, ABHD11, ABHD14B, ABI1, ABI3BP, ABRACL, ABRAXAS2, ACAA2, ACAD11, ACAN, ACAT1, ACAT2, ACBD3, ACE2, ACHE, ACLY, ACO1, ACO2, ACOX1, ACP1, ACSL6, ACSS2, ACSS3, ACTA2, ACTN1, ACTN4, ACTR1A, ACTR1B, ACY1, ADAM12, ADAMDEC1, ADAMTS1, ADAMTS13, ADAMTS4, ADAMTSL4, ADAR, ADD1, ADD2, ADGRE5, ADGRF5, ADGRL4, ADH5, ADK, ADPRH, ADRM1, ADSL, AEBP1, AFDN, AFG3L2, AFM, AFP, AGAP1, AGO1, AGRN, AHCY, AHCYL2, AHI1, AHNAK, AHSA1, AIDA, AIF1, AIFM1, AIP, AK3, AKAP1, AKAP12, AKAP13, AKR1A1, AKR1B1, AKR1B10, AKR7A2, ALAD, ALB, ALDH16A1, ALDH18A1, ALDH1A1, ALDH1L1, ALDH2, ALDH3A2, ALDH5A1, ALDH7A1, ALDH9A1, ALDOA, ALDOB, ALDOC, ALPL, AMACR, AMBP, AMH, AMPH, AMY2A, ANGPTL3, ANGPTL6, ANK2, ANK3, ANKFY1, ANKRD13A, ANKRD17, ANP32B, ANXA10, ANXA11, ANXA3, ANXA5, ANXA6, ANXA8, AOC3, AP1B1, AP1G1, AP1M2, AP1S1, AP2A2, AP2B1, AP3B1, AP3D1, APCS, APEH, API5, APIP, APMAP, APOA1, APOA2, APOA4, APOB, APOC3, APOD, APOE, APOH, APOM, APOO, APP, APPL1, APPL2, APRT, ARF3, ARF4, ARFGAP3, ARG1, ARGLU1, ARHGAP17, ARHGAP45, ARHGDIA, ARHGEF1, ARHGEF12, ARHGEF19, ARHGEF37, ARHGEF7, ARHGEF9, ARIH1, ARL1, ARL2, ARL3, ARL8A, ARMC1, ARMCX3, ARPC1B, ARPC2, ARPC3, ARPC4, ARPC5, ARPC5L, ARPP19, ARRB1, ARSA, ARSB, ASAH1, ASF1A, ASL, ASPH, ASPM, ASPN, ASPSCR1, ASRGL1, ASS1, ATF7IP2, ATG16L1, ATG3, ATG5, ATL3, ATOX1, ATP1A1, ATP2A2, ATP2B4, ATP5F1B, ATP5PF, ATP6V1A, ATXN10, ATXN2L, AXL, AZGP1, BAG3, BAG5, BAK1, BANF1, BAX, BBS9, BCAM, BCAP29, BCAP31, BCAT1, BCL2L13, BCL7C, BCLAF1, BGN, BHMT, BLMH, BLVRA, BMP1, BOLA2B, BORCS5, BORCS6, BPHL, BRD4, BRI3BP, BROX, BTD, BTF3, BTF3L4, BUB3, BUD31, BZW1, C1QA, C1QB, C1QBP, C1QC, C1R, C2, C3, C4A, C4BPA, C5, C6, C7, C8A, C8B, C9, CA1, CA2, CA8, CAB39L, CACNA2D1, CACYBP, CAD, CADM1, CALD1, CAMK2B, CAND1, CAP1, CAP2, CAPG, CAPN1, CAPN2, CAPN5, CAPNS1, CAPZA1, CAPZA2, CARHSP1, CASC3, CASK, CASP3, CASP6, CASP7, CAT, CAV1, CAVIN1, CAVIN2, CBFB, CBLN4, CBS, CBX3, CCAR1, CCAR2, CCDC110, CCDC124, CCDC171, CCDC22, CCDC25, CCDC43, CCDC6, CCL14, CCS, CCT2, CCT3, CCT4, CCT5, CCT7, CCT8, CD14, CD276, CD2AP, CD300LG, CD34, CD44, CD47, CD55, CD58, CD59, CD5L, CD9, CD93, CD99, CDC37, CDC42, CDC42BPB, CDH1, CDH11, CDH13, CDH17, CDH19, CDH2, CDH5, CDH6, CDKN2AIP, CDSN, CEACAM1, CELF2, CENPF, CENPV, CFAP43, CFD, CFH, CFI, CFL1, CFL2, CFP, CGREF1, CHD4, CHERP, CHIA, CHID1, CHKB, CHL1, CHMP2A, CHMP4A, CHMP4B, CHST3, CIAPIN1, CILP2, CIRBP, CKAP4, CKB, CLASP1, CLCC1, CLEC11A, CLEC3B, CLIC1, CLIC4, CLIP2, CLMN, CLTB, CLTC, CLU, CMAS, CMBL, CMTM6, CNDP2, CNN1, CNN2, CNN3, CNOT1, CNOT12, CNOT3, CNP, CNPY2, CNPY4, CNRIP1, CNST, CNTF, CNTN1, COA6, COL11A1, COL11A2, COL12A1, COL18A1, COL1A1, COL1A2, COL21A1, COL2A1, COL3A1, COL5A1, COL6A1, COL6A2, COL6A3, COLEC10, COLEC11, COMMD3, COMMD4, COMMD5, COMP, COMT, COPA, COPS2, COPS5, COPS6, COPS7A, COPS7B, COPS8, COPZ2, CORO1B, CORO1C, COTL1, COX15, COXFA4, CP, CPB2, CPN1, CPN2, CPNE1, CPQ, CPSF6, CPSF7, CPT1A, CPXM1, CRABP1, CRBN, CREBBP, CREG1, CREM, CRIPT, CRK, CRNKL1, CROT, CRTC1, CRYAB, CRYBG1, CRYM, CS, CSAD, CSF1R, CSK, CSN1S1, CSN2, CSPG4, CSRP1, CSRP2, CST3, CST6, CSTF1, CSTF2, CSTF3, CTBP1, CTDSP1, CTNNA1, CTNNB1, CTNNBL1, CTNND1, CTPS2, CTR9, CTSB, CTSC, CTSD, CTSL, CTSS, CTSZ, CUL2, CUL3, CUL4B, CUTC, CWC15, CXADR, CXCL2, CYB5R3, CYBB, CYBRD1, CYP20A1, CYP27A1, CYRIB, CYTL1, CZIB, DAG1, DAP, DAZAP1, DBI, DBNL, DCAF8, DCLK1, DCPH1, DCTN1, DCTN2, DCTN3, DCTN4, DCTN5, DCTN6, DCXR, DDAH1, DDAH2, DDB1, DDHD2, DDI2, DDX1, DDX17, DDX21, DDX28, DDX31, DDX3X, DDX41, DDX46, DECR1, DEK, DENND4C, DENR, DES, DFFA, DHRS11, DHRS7, DHX15, DHX36, DIAPH1, DKC1, DKK3, DLD, DLG1, DLGAP4, DMD, DNAH8, DNAJA2, DNAJB4, DNAJB6, DNAJC11, DNAJC7, DNAJC9, DNAL1, DNM1L, DNMT3A, DNPEP, DPCD, DPP3, DPP7, DPP9, DPY30, DPYD, DPYS, DPYSL3, DR1, DRG1, DRG2, DSC2, DSG1, DSG2, DSP, DSTN, DUSP3, DYM, DYNC1H1, DYNC1LI1, DYNC1LI2, DYNLL2, DYNLT3, ECH1, ECI2, EDF1, EEF1B2, EEF1D, EEF1E1, EEF1G, EEF2, EFEMP1, EFEMP2, EFNB2, EGFLAM, EGFR, EGLN1, EHD2, EIF2A, EIF2AK2, EIF2B1, EIF2S2, EIF4A1, EIF4A2, EIF4E, EIF4E2, EIF4H, EIF5, EIF5A, EIF5B, ELOB, ELP1, ELP3, EMILIN1, EMILIN3, EML1, EML2, EML3, ENAH, ENDOG, ENO1, ENO2, ENOSF1, ENPP1, ENPP2, ENPP4, ENPP5, ENPP6, ENSA, EPB41L2, EPB41L3, EPHB3, EPHX2, EPPK1, EPRS1, EPS15, EPS15L1, ERAP1, ERC1, ERGIC1, ERI3, ERP29, ESD, ESYT2, ETF1, ETFA, EVL, EWSR1, EXOC7, EXOG, EXOSC6, EXOSC7, EXOSC9, F11, F11R, F12, F13A1, F13B, F2, F5, F7, F9, FABP1, FABP3, FABP5, FABP7, FAHD2B, FAM107B, FAM114A1, FAM169A, FAM174A, FAM184B, FAM20C, FAM50A, FAP, FARP1, FARSA, FARSB, FASN, FBLN1, FBLN2, FBLN5, FBN1, FBP1, FBXO22, FCGBP, FDFT1, FDPS, FERMT2, FETUB, FGA, FGB, FGD1, FGD5, FGFR1, FGG, FGL2, FH, FHL1, FHL2, FHL3, FKBP3, FKBP4, FKBP5, FKBP9, FLNA, FLNB, FLNC, FLRT2, FLT4, FMOD, FMR1, FN1, FNBP1, FNTA, FRG1, FRY, FSCN1, FST, FSTL1, FTH1, FTL, FUBP1, FUBP3, FUCA1, FXR1, FYCO1, G3BP2, G6PD, GAA, GABPB1, GALK1, GALK2, GALM, GAMT, GANAB, GAPDHS, GARIN1B, GART, GATAD2A, GBP1, GC, GCLC, GDI2, GEN1, GFER, GFPT1, GFRA2, GFUS, GGA1, GGA2, GGCT, GGH, GGPS1, GIPC1, GIPC2, GIT1, GLA, GLB1, GLG1, GLIPR2, GLO1, GLOD4, GLUD1, GLUL, GLYR1, GM2A, GMFB, GMPPA, GMPR2, GMPS, GNA11, GNAI1, GNAI2, GNAI3, GNAO1, GNB2, GNB4, GNG10, GNG2, GNL1, GNMT, GNPDA1, GNPDA2, GNPNAT1, GNPTG, GNS, GOLGA4, GOLGA5, GOLGB1, GOLM1, GOLM2, GON7, GOSR1, GOSR2, GOT1, GP1BA, GP2, GPC1, GPD1L, GPI, GPLD1, GPS1, GPX3, GPX7, GRHPR, GRN, GRPEL1, GSDME, GSKIP, GSN, GSPT1, GSR, GSS, GSTA1, GSTA2, GSTA4, GSTM3, GTF2A2, GTF2F2, GTPBP4, GYG1, H1-10, H1-3, H1-4, H2BC21, HAAO, HABP2, HAGH, HBB, HCFC1, HCLS1, HDAC2, HDAC7, HDDC2, HDGF, HDGFL2, HDGFL3, HDHD2, HDHD3, HEBP2, HERC4, HEXA, HEXIM1, HGD, HGFAC, HGS, HIBADH, HIBCH, HIF1AN, HIKESHI, HINT2, HK1, HMBS, HMCN1, HMGCS1, HMGN5, HMOX1, HMOX2, HNMT, HNRNPA1, HNRNPA2B1, HNRNPA3, HNRNPAB, HNRNPC, HNRNPD, HNRNPDL, HNRNPH1, HNRNPH3, HNRNPL, HNRNPLL, HNRNPM, HNRNPR, HNRNPU, HNRNPUL1, HNRNPUL2, HP, HP1BP3, HPD, HPX, HRG, HS1BP3, HSBP1, HSD17B1, HSD17B4, HSDL2, HSPA2, HSPA4, HSPA6, HSPA9, HSPB6, HSPB7, HSPD1, HSPE1, HSPG2, HSPH1, HTATSF1, HYI, HYOU1, IAH1, IARS2, ICAM1, ICOSLG, IDH2, IDI1, IFIT3, IFIT5, IGBP1, IGDCC4, IGFBP1, IGFBP2, IGFBP3, IGFBP4, IGFBP5, IGFBP6, IGFBP7, IGL, IK, IL6ST, ILKAP, IMMT, IMPDH2, IMPG2, INO80D, INPP1, IPO4, IPO5, IPO7, IPO8, IPO9, IQGAP1, IRF2BP2, IRF2BPL, IRF3, ISCU, ISOC1, IST1, ITGA2, ITGB1, ITGB4, ITIH1, ITIH2, ITIH3, ITIH4, ITPA, ITPKA, ITPKB, IWS1, JCHAIN, JPT2, JUP, KARS1, KCTD12, KDM1A, KHDRBS1, KHK, KIAA1217, KIAA1958, KIF13B, KIF2A, KIF5B, KIT, KLC1, KLKB1, KNG1, KPNA3, KPNA4, KPNB1, KRT1, KRT10, KRT14, KRT17, KRT18, KRT19, KRT2, KRT3, KRT36, KRT5, KRT6A, KRT7, KRT73, KRT74, KRT75, KRT83, KTN1, KYAT1, L3HYPDH, LAMA2, LAMA4, LAMA5, LAMB1, LAMB2, LAMC1, LAMP1, LAMP2, LAMTOR1, LAMTOR3, LAMTOR4, LAMTOR5, LANCL2, LAP3, LARP7, LARS1, LASP1, LBP, LBR, LCAT, LCMT1, LCP1, LDHA, LDHB, LEMD2, LETM1, LGALS1, LGALS3, LGALS3BP, LGALSL, LIMA1, LIMS1, LIMS2, LIN7C, LLGL1, LMAN1, LMAN2, LMCD1, LMNA, LMNB1, LMNB2, LONP1, LOX, LPP, LRBA, LRG1, LRIG3, LRP1, LRP2, LRPAP1, LRPPRC, LRRC47, LRRC57, LRRC59, LRRFIP1, LRRFIP2, LSAMP, LSM14A, LSM3, LSM7, LSM8, LSP1, LTA4H, LTBP1, LTBP4, LUC7L, LUC7L2, LUC7L3, LXN, LY6G6C, LYAR, MACF1, MACROH2A1, MAD1L1, MAGED2, MAN1A1, MAN2C1, MAP1A, MAP1B, MAP1S, MAP2, MAP2K1, MAP2K2, MAP3K20, MAP4, MAP7, MAPK3, MAPK9, MAPRE1, MARCKSL1, MASP1, MASP2, MAT2A, MAT2B, MATR3, MB, MBL2, MBLAC1, MBNL1, MCM2, MCU, MDH1, MDH2, MDK, ME1, MECP2, MECR, MEF2D, MEGF10, MELTF, MEMO1, MEPCE, METAP1, METAP2, MFAP1, MFAP5, MFF, MGAM2, MGAT1, MGAT2, MGST3, MIA2, MIA3, MID1, MME, MMP2, MMRN2, MMS19, MOB1A, MOGS, MPI, MPO, MPP1, MPPED2, MPRIP, MRC2, MRI1, MRPL12, MRPS18A, MSH2, MSH6, MSI2, MSN, MSRA, MSRB3, MTA2, MTAP, MTDH, MTHFD1, MTHFS, MTPN, MUSTN1, MVD, MVP, MXRA7, MXRA8, MYBBP1A, MYCBP, MYDGF, MYH10, MYH11, MYH14, MYH9, MYL6, MYL9, MYLK, MYO18B, MYO1B, MYO1C, MYO6, MYOC, MYOF, MYT1L, NAA15, NACA, NAE1, NAGA, NAGLU, NAP1L4, NARS1, NASP, NBEA, NCAM1, NCBP1, NCOA7, NDRG1, NDRG2, NDRG4, NDUFA10, NDUFA2, NDUFA6, NDUFA8, NDUFS1, NDUFS2, NDUFS5, NECAP1, NECTIN1, NECTIN2, NEDD8, NEK9, NELFB, NELL2, NEO1, NES, NEXN, NFIC, NFKB1, NHERF2, NIBAN1, NIBAN2, NID1, NID2, NIF3L1, NIPSNAP3A, NIT2, NKTR, NKX2-2, NLRP1, NME2, NME3, NMRAL1, NOLC1, NONO, NOP14, NOP2, NOTCH1, NOTCH2, NOTCH3, NPC2, NPEPPS, NPL, NPLOC4, NPM1, NPNT, NQO1, NQO2, NRAS, NRBP1, NRCAM, NRP1, NRP2, NSDHL, NSFL1C, NSUN2, NTAN1, NUBP1, NUCB1, NUDC, NUDCD2, NUDCD3, NUDT1, NUDT12, NUDT15, NUDT16, NUDT5, NUDT9, NUMA1, NUP214, NUP43, NUP50, NUP62, NUP88, NUP98, NUTF2, NXN, NXT2, OAF, OARD1, OAT, OCIAD2, OCLN, ODF2, OGA, OGDH, OGFR, OGT, OIT3, OLA1, OLFML1, OLFML3, OMD, OPA1, OSBP, OSBPL8, OSGEP, OSMR, OXCT1, OXSR1, P4HB, PA2G4, PAAF1, PABPC4, PACS1, PACSIN2, PAF1, PAICS, PAIP1, PAK2, PALLD, PALM, PANK4, PAPSS1, PARK7, PARP1, PARVA, PARVB, PAWR, PBDC1, PC, PCBD1, PCBP1, PCBP2, PCCA, PCCB, PCDH1, PCDH12, PCDH18, PCDHGC3, PCID2, PCK2, PCMT1, PCNA, PCOLCE, PCP4L1, PCYOX1, PCYT1A, PDAP1, PDCD10, PDCD4, PDCD6, PDCD7, PDE2A, PDGFRB, PDHA1, PDHB, PDIA6, PDLIM1, PDLIM3, PDLIM5, PDS5A, PDS5B, PDXK, PDZD11, PEA15, PEBP4, PEF1, PELP1, PENK, PEPD, PEX14, PFAS, PFDN1, PFDN2, PFDN4, PFDN5, PFDN6, PFKL, PFKM, PFKP, PFN1, PFN2, PGAM1, PGAM2, PGD, PGGT1B, PGK1, PGLYRP2, PGM1, PGM2, PGM2L1, PGM3, PGM5, PGP, PGR, PGRMC1, PGRMC2, PHB2, PHF2, PHGDH, PHYHD1, PI16, PIN4, PINLYP, PITPNA, PITPNB, PITRM1, PKD2L2, PKM, PKP1, PLA2G7, PLBD1, PLBD2, PLCD1, PLEC, PLEK, PLEKHA4, PLEKHA5, PLG, PLIN3, PLS1, PLS3, PLTP, PLVAP, PLXDC2, PLXNB2, PML, PMPCA, PNN, PNPO, POLR2A, POLR2E, POLR2G, POLR2H, PON1, POR, POSTN, PPA2, PPARD, PPCS, PPFIA1, PPIA, PPIB, PPIL1, PPIL3, PPIL4, PPM1A, PPM1B, PPM1H, PPP1CA, PPP1CB, PPP1CC, PPP1R12A, PPP1R14A, PPP1R18, PPP1R1B, PPP1R9B, PPP2CA, PPP2CB, PPP2R1A, PPP2R2A, PPP2R5E, PPP4C, PPP4R3B, PPP5C, PPWD1, PRDX1, PRDX2, PRDX4, PRDX5, PREB, PREP, PRG4, PRKACA, PRKACB, PRKAR1A, PRKAR2A, PRKAR2B, PRKCSH, PROC, PROS1, PRPF3, PRPF38A, PRPF4, PRPF40A, PRPF8, PRPS1, PRPS1L1, PRPS2, PRPSAP1, PRRC1, PRSS8, PSAP, PSAT1, PSMA1, PSMA2, PSMA3, PSMA4, PSMA5, PSMA6, PSMA7, PSMB1, PSMB2, PSMB3, PSMB4, PSMB5, PSMB6, PSMB7, PSMB8, PSMC2, PSMC6, PSMD10, PSMD11, PSMD12, PSMD13, PSMD14, PSMD3, PSMD5, PSMD6, PSMD8, PSME1, PSPC1, PSPH, PTBP1, PTER, PTGDS, PTGES3, PTGFRN, PTGR1, PTK2, PTK7, PTMA, PTMS, PTP4A2, PTPN1, PTPN11, PTPN2, PTPN23, PTPRF, PTPRK, PTPRS, PTPRU, PTRHD1, PTX3, PURA, PURB, PUS3, PXDN, PYGB, PYGL, PYGM, QDPR, QKI, QNG1, QPCT, QPRT, RAB10, RAB11B, RAB14, RAB18, RAB1A, RAB1B, RAB22A, RAB23, RAB25, RAB2A, RAB34, RAB5A, RAB5B, RAB6A, RAB7A, RAB8A, RABEP1, RABEP2, RABEPK, RABGAP1, RABGGTB, RAD23B, RAD50, RAD54L, RAI14, RALA, RALB, RALY, RAN, RANBP2, RANBP3, RANGAP1, RAP1A, RAP1B, RAP1GDS1, RAP2C, RBBP4, RBBP5, RBBP7, RBM10, RBM12, RBM14, RBM15, RBM17, RBM22, RBM3, RBM39, RBM44, RBM47, RBM8A, RBP4, RBPMS, RBX1, RCC1, RCC2, RCN1, RCN3, RDH13, RDX, RECK, RELA, RELN, REPS1, RET, REV3L, REXO2, RFTN1, RFX5, RGN, RGS10, RHOG, RIDA, RIMOC1, RNASET2, RNF17, RNF213, RNF7, RNH1, RNMT, RNPEP, RNPS1, RO60, ROBO1, ROBO4, ROCK2, RP2, RPA2, RPE, RPL10A, RPL13A, RPL14, RPL15, RPL17, RPL18A, RPL19, RPL21, RPL29, RPL30, RPL32, RPL34, RPL36, RPL37A, RPL38, RPL6, RPL7A, RPL8, RPL9, RPLP0, RPLP2, RPN1, RPRD1B, RPS10, RPS11, RPS15, RPS15A, RPS16, RPS17, RPS18, RPS2, RPS21, RPS24, RPS26, RPS27A, RPS27L, RPS28, RPS3A, RPS4X, RPS6, RPS9, RPSA, RRAS, RRBP1, RRM1, RRP12, RRP9, RSF1, RSL1D1, RSRC2, RSU1, RTCB, RTF1, RTN4, RUVBL2, RWDD1, S100A11, S100A13, S100A14, S100A8, S100B, SAA4, SACS, SAFB, SAFB2, SAP18, SAPCD2, SAR1A, SARNP, SART1, SBDS, SBSN, SCARA5, SCARB2, SCFD1, SCIN, SCLY, SCN2A, SCN4A, SCO1, SCP2, SCRIB, SCRN1, SCRN3, SCUBE2, SCUBE3, SDC2, SDC4, SDCBP, SDE2, SDHA, SDHB, SEC16A, SEC22B, SEC23A, SEC23B, SEC23IP, SEC24C, SEC24D, SEC31A, SEC62, SEL1L, SELENBP1, SELENOP, SEMA3C, SEMA4B, SEMA4D, SEMA5A, SEMA7A, SEPTIN11, SEPTIN5, SEPTIN6, SEPTIN7, SEPTIN9, SERPINA10, SERPINA11, SERPINA5, SERPINB1, SERPINB12, SERPINB5, SERPIND1, SERPING1, SERPINH1, SESN3, SETD7, SF1, SF3A1, SF3A2, SF3A3, SF3B1, SF3B2, SF3B3, SF3B5, SFN, SFPQ, SGTA, SH3BGRL2, SH3BGRL3, SH3D19, SH3GLB1, SH3GLB2, SH3PXD2B, SHBG, SHFL, SHMT2, SHTN1, SIN3A, SIPA1, SIRT2, SIRT3, SKIC2, SKIC3, SKIC8, SLC25A1, SLC25A24, SLC3A2, SLC44A2, SLMAP, SLTM, SMAP1, SMARCA1, SMARCA4, SMARCA5, SMARCB1, SMARCC1, SMARCD2, SMARCE1, SMC3, SMPD1, SMPDL3A, SMPDL3B, SMS, SMTN, SMU1, SMUG1, SNAP23, SND1, SNRNP200, SNRPA, SNRPA1, SNRPB, SNRPB2, SNRPC, SNRPD1, SNRPD2, SNTB2, SNX1, SNX2, SNX3, SNX5, SNX6, SNX9, SOD1, SOD3, SORBS1, SORBS3, SORD, SP3, SPAG9, SPARC, SPARCL1, SPCS2, SPINK5, SPINT1, SPINT2, SPO11, SPP1, SPR, SPTAN1, SPTBN2, SQOR, SQSTM1, SRA1, SRC, SRGN, SRI, SRP19, SRP54, SRP72, SRP9, SRPK2, SRPRB, SRRM1, SRRM2, SRSF1, SRSF11, SRSF4, SRSF5, SRSF6, SSB, SSR3, SSRP1, ST13, STAB1, STAG1, STAM, STAMBP, STARD10, STAT1, STAT3, STAU1, STIM1, STIP1, STMN1, STOM, STOML2, STRAP, STRN, STRN3, STUB1, STX12, STX18, STX4, STX6, STX7, STXBP2, SUB1, SUCLA2, SUCLG1, SUMO1, SUMO3, SUN2, SUOX, SUPT6H, SUSD1, SVIL, SWAP70, SYCE2, SYCP3, SYNC, SYNE2, SYNM, SYNPO2, SYPL1, SZRD1, TACC1, TACSTD2, TAF15, TAGLN2, TALDO1, TARDBP, TARS3, TATDN1, TAX1BP3, TBC1D20, TBC1D4, TBCA, TBCD, TBL2, TCEA1, TCERG1, TCOF1, TCP11L2, TDRD9, TERF2, TES, TEX264, TF, TFG, TFRC, TG, TGFBR3, TGM2, THBS1, THBS2, THBS4, THNSL1, THRAP3, THUMPD1, THY1, TIAL1, TIE1, TIMCC, TIMM9, TIMP1, TIMP2, TIPRL, TJP1, TJP2, TKT, TLN1, TLN2, TM9SF2, TMCC2, TMED2, TMEM123, TMEM132C, TMEM87A, TMOD1, TMOD3, TMSB10, TMX3, TNC, TNFAIP8, TNPO3, TNS2, TNXB, TOLLIP, TOM1, TOMM40, TOP1, TOPAZ1, TOR1AIP1, TP53BP1, TP53RK, TPD52, TPD52L1, TPD52L2, TPI1, TPM1, TPM2, TPM4, TPMT, TPP1, TPRKB, TPT1, TRA2A, TRAPPC3, TRAPPC8, TREML1, TRIM2, TRIM25, TRIM28, TRIM33, TRIM35, TRIOBP, TRIP10, TRIP11, TRIP12, TSC22D1, TSG101, TSLIG3B, TSNAX, TSSK4, TST, TSTD1, TTC1, TTC38, TTLL12, TUBB, TUBB1, TUBB6, TUFM, TWF1, TWF2, TWSG1, TXN, TXNDC12, TXNDC5, TXNL1, TXNRD1, U2AF1, U2AF2, U2SURP, UAP1, UBA1, UBA3, UBA5, UBA6, UBAC2, UBAP2L, UBE2F, UBE2G1, UBE2H, UBE2L3, UBE2N, UBE2O, UBE2R2, UBE2V1, UBE2V2, UBE2Z, UBFD1, UBL5, UBL7, UBLCP1, UBR1, UBR4, UBTF, UBXN11, UBXN7, UCHL1, UCHL3, UFD1, UFL1, UGDH, UGP2, UGT1A1, UMPS, UPF1, UPP1, UQCRB, UQCRC1, UROD, USP14, USP15, USP35, USP39, USP5, USP7, USP8, USP9X, UTRN, VAMP8, VAPA, VAPB, VARS1, VASN, VASP, VCAM1, VCL, VCP, VDAC2, VIM, VKORC1, VNN1, VPS11, VPS25, VPS35, VPS4B, VTA1, VTI1B, VTN, VWF, WASF2, WASHC2A, WASL, WBP2, WDFY1, WDR1, WDR18, WDR5, WFDC2, WFS1, WTAP, WWP1, XDH, XPNPEP1, XPO1, XPO7, XRCC1, XRCC4, XRCC5, XRCC6, XRN2, YAP1, YBX3, YIPF3, YKT6, YLPM1, YME1L1, YTHDC1, YTHDF3, YWHAB, YWHAE, YWHAG, YWHAZ, YY1, ZC3H13, ZC3H15, ZC3H4, ZFP91, ZFPL1, ZFR, ZNF207, ZNF428, ZNF706, ZRANB2, ZYX, ZZEF1
